Paper: PMC5945585
Gene lists read by software from the paper's tables and supplementary files (Rummagene). Names were converted to human gene symbols, whatever the organism studied; row order is not kept.

Column: 41388_2018_143_MOESM1_ESM.docx-0-Primers
Caption: pathway seems to be a required step to promote CBX2 protein degradation (Supplementary Fig. **1a**)  SUPPLEMENTARY FIGURES AND TABLES
Genes (6): CBX2 HPRT1 GADD45A CDKN1A CDC25A BTG1
